Paper: PMC5399085
Source: Rummagene, which extracts columns of genes from supplementary tables. Genes are given as human symbols even where the study used another organism, and not in the table's order.

Column: fphys-08-00231.nxml--Gene_Locus
Caption: NHA were at non-coding regions and were polymorphisms which have been reported elsewhere (Table **2**)  mtDNA sequence variations in glioma and normal human astrocyte cell linesMT-DLOOP MT-RNR1 MT-TT MT-TT MT-DLOOPMT-CO1MT-ND3MT-ND4MT-TL2MT-ND6MT-CO1 MT-CO2MT-RNR2MT-ND5MT-CYBMT-DLOOP
Genes (6): MT-CYB, MT-ND3, MT-ND5, MT-ND4, MT-CO1, MT-ND6
